Paper: PMC9492413
Gene lists read by software from the paper's tables and supplementary files (Rummagene). Names were converted to human gene symbols, whatever the organism studied; row order is not kept.

Column: 3242482.f1.docx-0-mRNA
Caption: Supplementary Materials See Additional file 1 in Supplementary Materials for PCR primer sequences and immunoprecipitation-mass spectrometry analysis results  Click here for additional data file
Genes (5): FBXW7, GAPDH, MYC, POU5F1, SOX2

Column: 3242482.f1.docx-1-Gene_Symbol
Caption: Supplementary Materials See Additional file 1 in Supplementary Materials for PCR primer sequences and immunoprecipitation-mass spectrometry analysis results  Click here for additional data file
Genes (30): ACTL6A, ALDOA, ANXA1, AP2A1, ARPC1B, C1QBP, CAV1, CTH, DDX3X, GULP1, KCTD17, KCTD2, KCTD5, KPRP, LMNA, MYO1C, NAP1L1, NCCRP1, PPP1CC, PRDX5, PRPF39, PSMD11, PWP1, RHOG, RPS17, RTRAF, RUVBL1, TAF15, TOMM40, WDR1
